Paper: PMC12432183
Gene lists read by software from the paper's tables and supplementary files (Rummagene). Names were converted to human gene symbols, whatever the organism studied; row order is not kept.

Column: 41467_2025_63669_MOESM1_ESM.pdf-25-Antigen
Genes (13): CDC6, PCNA, ORC1, CDT1, MCM3, CDC45, MCM2, MCM6, MCM4, ORC6, ORC2, CDC7, RB1

Column: 41467_2025_63669_MOESM4_ESM.xlsx-Figure_4E-Unnamed_0
Genes (5): CDC7, PCNA, ORC1, MCM4, MCM2

Column: 41467_2025_63669_MOESM4_ESM.xlsx-Figure_S5C-Unnamed_0
Genes (7): HSPA1A, CDC6, ORC1, MCM4, PROKR2, MCM2, ORC6
